Source: Rummagene, which extracts columns of genes from supplementary tables. Genes are given as human symbols even where the study used another organism, and not in the table's order.

Genes (10): BCR, MYO9B, ARHGAP12, PIK3R1, ARHGAP9, ARHGAP24, OPHN1, ARHGAP25, ARHGAP35, SH3BP1
Column: ncomms9623.nxml--Gene_name
Caption: the remaining images are included in Supplementary Fig. 3. The collated data, summarized in **Table 1**  Collated data of the screening of RhoGAPs involved in actin remodellingARHGAP9ARHGAP12ARHGAP24ARHGAP25BCRGRLF1MYO9BOPHN1PIK3R1SH3BP1

Paper: PMC4634337
